Paper: PMC11794980
Source: Rummagene, which extracts columns of genes from supplementary tables. Genes are given as human symbols even where the study used another organism, and not in the table's order.

Column: PATH-265-245-s003.xlsx-Homologous_gene_matrix-Unnamed_0
Genes (1055): ATP2A1 HSD11B1 NHERF2 ACTR1A TSPO BGN CCR3 NPVF SULF2 KLK4 H3-3A KCNA1 KCNJ2 BIRC5 UACA WFIKKN1 DHDDS OR56A1 RAB7A VASP UNK RAB9B SLC10A1 CMTM5 HCRTR2 CCKBR PSMB5 HPRT1 ABCG2 MGST1 SOX9 RPGRIP1L KCNJ12 RPN1 SLC25A14 SRPRA CRYBA4 COMMD1 HGFAC TLR3 OPTC OR9A4 GPR142 ANPEP COL1A1 RPL12 GLT6D1 SLAMF7 SYN1 CUBN SMAP1 IQCB1 APTX GBGT1 PDGFRB FOSB PFKM PPARA CLPTM1 LTBR GNAS TP53 ATP6V0E1 TNNI1 CHST4 EPS15 ZACN FGF12 SAA1 PPP1CA TUBG2 PRPH2 HPGDS ACKR3 PTHLH SLC5A1 DSG1 CLN5 MFSD12 CD40 CRYGB RAB11B TACR1 RNF141 CALCA SLC8A1 PDCL MME CCR4 CLN6 TJP2 UNC119 CD244 BRD2 CCNB3 PPP1CC ATP2A3 AP3B1 GNAT1 MYH8 SGTB IFNA7 AGTR1 TNFRSF1B NOS2 CBR1 FZD6 CD163 CYB5A RPS24 MAS1 EXOC6 STXBP2 VCAM1 SETD3 KDM5C TCF4 CALCR CHST2 TPO TGM1 OR52B2 DYNLT3 RHBDF2 GCG CPNE7 PSMB8 AAMP CEACAM16 TMED9 ADGRE5 RAB5A HPGD PGR F3 CHST3 FKBP6 IL13RA2 ARSB SULT1B1 SULT1A1 CTSK NTS MYADM ROM1 CAPZA2 C1QA PAM NIPSNAP1 ERBB2 CRYBB3 OR11H12 CLCN6 POMGNT2 KLK9 THBD GLB1 HGF CTNNB1 RAX HSD11B1L MC4R ZNF420 TMEM50B FUT8 SLC46A2 SULF1 ISX MMP3 RAB5C GPBAR1 TAAR5 ID2 UCP1 RAB4B CSTB SLC43A1 ARHGAP35 PRKDC ATF1 KRT12 SPCS3 APOL6 EBI3 DSTYK PEBP1 SLC1A3 ZFPM2 SLC6A6 HSD3B2 RHBG CUX1 FBXL15 EDA ATG4C ADRB2 PATJ AMT DSG2 TES FGF9 OSTC CXCR3 OR56B1 KRT9 CYP1A1 CKMT1A PDCL2 KITLG ASPM SLC6A2 FXN RPS3 AGL EDN1 MLNR RPN2 APOC2 MYADML2 OR10K1 PTGS2 PFKP HSPA13 VNN1 IL24 RHPN2 SLC7A9 KLK14 HBM SEC61A1 SIX1 RHCE PLP1 ZBTB2 CLCN1 ARSH GJB2 CYBB CYB5R3 SRP19 DES RNASE4 IFNAR1 CD79B MFN2 MC3R CNTFR RAB1A PRL ELANE HSD3B7 ATP5F1C FGF23 MS4A1 MGST2 ARSJ OR52B6 RAB22A HMGB1 MCL1 TBX4 RSPO1 TAPBPL FMO1 IL6R TSC22D3 DAXX SFRP2 IFNK GRIN1 VWF XRCC6 RNASE12 DCN ZFPM1 PIWIL4 CRYBB1 RHAG TNNI2 DSG4 TIMP3 TNFSF14 INSL3 DBI ZBTB1 HSP90B1 ZNF773 BRD3 NR4A1 AP4M1 CEACAM18 GAD2 ADRB3 SLC35A3 TBX2 RPL6 GPM6A RPL4 FGF5 IRGQ UMOD EEF1A1 NHEJ1 NPHP1 CASP3 PLEKHA8 LTC4S RAB12 PRKCA PSMB10 ARID5B TH CNGB3 HTRA3 SEC11C PDC KLK13 CNR2 ADCY5 TNFSF12 TNFSF13B FGF17 FGF21 DIABLO SP100 MYOC CD28 WFIKKN2 GALNS HSF2 UBE2V1 RAB10 DSG3 RAN KCNB2 GNRHR BNIP3 CKMT2 HEY1 IGF1 BIRC2 ROBO1 GUCY1B1 ARSG RAB11A OR6N2 FBH1 SPCS1 CMPK1 SSTR3 FASLG KIDINS220 TPI1 PSMB11 KCNH2 XIAP RLN2 FFAR4 ACP5 MYH1 PTGER4 STK38 ATP4A KLK12 XRCC4 SLC2A3 CCL25 PDE5A PSMB6 FCRL6 CLCN5 ISY1 KMO TYR GALK1 GABRG2 SLC4A1 MIP USP37 ZDHHC8 TSPO2 EDNRA CRYGD NCF2 TP63 TFPI GAPDH PIWIL2 DUOX1 KLK1 PTGER2 IL22RA2 RHOA DSC1 ADRA1B MAPK14 PDE6G SLC15A1 ADRB1 TUBD1 RBM11 ALOX5AP TRAPPC2 ZP2 PROC GUCY2D B3GAT1 ARSK REN HSPB8 PTGS1 YES1 NACA PDE6D PTGES2 MYCBP SLC10A6 RAB9A IL17B KCNMB1 QKI OR52I1 RABAC1 RNASEL CASR ZP3 CAV1 MYC DNASE1 XYLT1 GP2 TNFRSF11A TMED4 AQP1 IFNA5 SLC35A4 LMAN2 RPL13A NOX4 IL4 CXCL10 CD44 SGTA FGF19 TAS1R2 STRIP2 HCAR1 H4C4 POU1F1 IDUA OR6Q1 IDH2 HORMAD1 COL8A1 AMN TLR9 ELSPBP1 CHST1 SPACA3 GATC GUSB ZNF132 NAXE RAD51 DAG1 AK1 TRIB2 MPDZ SLC43A2 TERT PODXL H2BC12 BCL6 NAXD CXCR4 ATP6V1G3 KDR RPL32 FUCA1 APOE HORMAD2 ZBTB25 SPINK1 RAC1 IL22 RXFP2 AICDA TMEM50A ROBO2 CKLF ESRRA CAPS RPL34 RPL36AL HSPA4 STT3B ADGRE3 TRIB3 RARA NLK C1QB CD109 ARSI MX1 TPH2 MFN1 UGT2A3 TAS1R3 FGF1 TACR2 TKFC NFKB1 DDOST KIT PPP1CB TRIP13 TTC8 CRYAA DNAJB11 CLCN4 GFI1B COL4A5 CRYBA1 GDI2 ADRA1A MYH7 KCNJ16 CNGA1 KRT10 OR6A2 MGST3 CD79A GAL3ST4 CTSS IDS LGALS4 CAV3 CREB1 NKX2-1 STK38L RPL36A BCL2L1 MMP9 EYA3 AANAT KLK2 PAH LGSN HTR2C COL10A1 IL17C IL5RA MSTN PLA2G15 SLC35A1 HTRA1 RAX2 MAOB PKLR ZNF677 CTRB2 RPL31 AFP CKB CALM1 PAX8 TDRD7 OR6F1 GLOD5 UNC119B GFI1 EIF2AK2 SCN2B ANXA13 B3GAT2 CRH RPL37 OR10T2 DDX46 TJP3 EBAG9 CYP2E1 NPY1R OR6C74 CHI3L1 IL19 GAL3ST3 RPL19 AR CYP2B6 FTL UCP3 MC2R REG3A SOD1 DMD SRP54 TGFB2 OR6X1 CGN EYA4 ATP1A1 XYLT2 PDGFB HTR1D LNX2 RPGR GNS PPP1R1A ROBO3 SRP68 VPS52 F9 DIO1 HTR2A ADORA2B SLC10A3 CRYBA2 KCNMA1 CALM3 GDF9 SEC61B PPARD MYOZ1 CYP1A2 CLCN7 GPM6B PRKCB ATP1B1 CREM ACTR1B PRKACA RAB13 QRSL1 GNAI2 GYPC LIPF SLC10A4 EOGT PSPN CXCR2 RAB8A ACAN C1QL3 RAB27B SMAP2 RPS11 HTR2B TJP1 RCVRN APOLD1 INHBE CCL8 ESX1 MRPS35 TNFRSF14 CNTNAP5 CD48 ATG4A SLC6A12 CEACAM1 CMA1 THADA FGF6 RBM47 CASP4 DAPK1 FTO CLN8 PPARG TNFRSF6B FLCN OR6B1 CD84 HSF5 PSMB7 CXCL8 PKHD1 TFAP2B PRKCD CYP2C18 MAOA NPY5R CCL3 APOH SCN1B CGA SLC35A2 SCN10A EPOR TALDO1 IFNB1 VEGFA COL6A3 RAB25 F8 RNF2 GDF11 OR4A47 ID1 BRD4 SLC7A11 TAC3 EIF4H PLA2G7 SSTR2 CTSD OCLN ARHGEF2 TBX19 IDH1 RAPGEF2 EYA2 GAL3ST1 JPT1 CMTM6 VHL PRSS2 SGCG FKBP4 HMGA1 IL37 RPGRIP1 ZNF304 NIPSNAP3B KCNA2 PTGDS SIRT5 TNFSF11 ATP4B SSR1 SRP72 GATA4 DMPK CDH1 ADCY6 ATG4D RAB2A CCKAR APOA4 TFPI2 INTS13 PLA2G1B OR1E1 PLEK RPL18 NR4A2 C5AR1 PMAIP1 CLN3 SLC1A6 SEC11A TSHB HACD1 COL8A2 SLC25A30 SLAMF9 INS OR6Y1 GPR139 GPR83 OPN1LW CES5A MC5R FMO3 NDUFA12 CDC42 APOL5 JPT2 PRKCG TNNT1 RAB27A CR1L RHBDF1 FRG1 GJC1 RPE65 NFKBIL1 IL21 CA6 ALCAM CMTM7 NIPSNAP2 GH1 PKHD1L1 GNB3 PSMB9 CCL20 CRX ROBO4 MYL2 CYP21A2 TNFSF13 NGB GUCY1A1 BRDT SEC61G GALC UCP2 SPECC1L ARF6 HRH2 RPS17 PTEN MACO1 ACKR5 SRP9 SSTR1 MGMT TSHR HSF4 TPM2 IL1RN F2RL1 B3GALT4 GNB1 SLC10A2 NME1 IL20 INVS LYZ ATP6V1G2 NR4A3 OR51T1 RTBDN MSX2 MYH2 ADO IL2RG NCR1 PDCL3 GDNF TDRD5 TNFSF10 CANX GOLGA1 LGALS3 ANXA2 OPN4 ZDHHC5 CPB1 HTR1B AVPR1A SAG CRYGS TAF12 NKX2-5 MAL TNFRSF11B BCL2 ABCB1 CSF3 ANGPT1 TCAP ICAM1 CCL28 EYA1 MPP1 EGF FSHB GPX5 ACTN4 CMTM4 FGF16 SNRPC GP1BA IL10RB OR56A4 PIWIL3 GJA1 DHDH ZBTB22 TBXT CCR5 CCL5 RHO BDKRB1 HTRA4 OR6B2 HSPB1 DRD2 TRPV1 PRF1 USP25 CXCL11 ANGPT2 CCL4 OR6P1 DDX39B MOXD1 CTRB1 NFATC3 TUBG1 OR10Z1 TRDN EDNRB MYOZ3 MYH4 DLC1 ABCC1 CELA1 AVPR2 MSX1 BDNF TPM1 CTSC SFTPB POFUT3 IFNG GAD1 ALB MDM2 ID3 OASL NOX1 DRD3 PON2 CXCL6 TPM3 SCNN1B ANXA4 OR10K2 HSF1 PIWIL1 OR2F1 ADGRE2 FER BEST1 KRT3 NHERF4 MET ADORA1 FCER1A SLC43A3 COL1A2 LTA CTLA4 EXOC6B GLUL TPMT CCL13 COL17A1 EPB41 FXYD1 GRIN2B TRAM1 FUT9 PIK3CA PFKL PSEN1 ADORA2A ALDH3A1 CD36 RP1 TFIP11 ARHGEF37 FOXP3 SLC39A7 CFTR H2BC13 TPH1 CYCS CLUL1 PRKCE GDI1 PTGES CD40LG PPFIA4 IL12B FGF7 PDX1 NHERF1 NOX3 LY9 SP110 IL17D WEE2 CAV2 IL13RA1 DLD CDC73 LNX1 CLU B3GAT3 RXRB ARID5A ATOX1 STK40 BIRC3 SLC2A8 CLCN3 CDKN1B SLC5A3 ARSL EPB41L5 TRIB1 DNMBP BIRC7 CASQ2 SPCS2 ATG4B IL20RB CKM FCGR1A GHR PDE6A TFRC FGF4 CNGA3 MYH9 ADIPOQ PDE6B RSPO4 CCR9 EDN3 ZNF331 RING1 TNF STT3A FOXI3 CRYGA CLGN NPC2 EPS15L1 RHCG RSPO2 RRBP1 SLC7A1 CD274 GNAQ FGF11 OR11G2 SSR2 DRD4 PTGFR IL10 CASP8 SLC12A4 MYH3 OR6N1 GNGT1 TMEM47 HTRA2 PPT1 PROP1 STRIP1 LIFR USP6NL PLEK2 CBR3 KRTCAP2 MYO1D ID4 ATP2A2 CYP19A1

Column: PATH-265-245-s003.xlsx-Randomforest_common_genes-randomforest_common_genes
Genes (41): HRH2 ICOS IL6 IL2RA CCR4 PLEKHA8 CCR5 TNFSF13B AQP1 TNFSF8 RAB25 SLC8A1 MS4A1 IL2RG COL17A1 CYBB SELE CLCN3 FOSB CTLA4 KCNA1 TIMP4 ABCB1 GJC1 ZFPM2 CD40LG TYR TLR7 SLAMF1 MET PTGER4 BCL6 PI3 CASP8 HGF BIRC3 MAOB CD86 EDN1 OASL LTB

Column: PATH-265-245-s003.xlsx-Randomforest_common_genes-Unnamed_1
Genes (15): CYBB BIRC3 CASP8 HGF MS4A1 LTB TIMP4 TYR ICOS TNFSF13B CCR5 MAOB ZFPM2 IL2RA CTLA4
